Paper: PMC4988895
Source: Rummagene, which extracts columns of genes from supplementary tables. Genes are given as human symbols even where the study used another organism, and not in the table's order.

Column: v1.xml-Table_1-Protein
Genes (8): AMBRA1 ATG2A GOPC ATG16L1 BECN1 ATG9A MED1 ATG3
